Paper: PMC13515269
Source: Rummagene, which extracts columns of genes from supplementary tables. Genes are given as human symbols even where the study used another organism, and not in the table's order.

Column: v1.xml-Table_2-Unnamed_0
Genes (7): NR3C2, PLK4, LIAS, CTSC, RAB34, PCYT1A, SLC26A3
